Paper: PMC10142227
Source: Rummagene, which extracts columns of genes from supplementary tables. Genes are given as human symbols even where the study used another organism, and not in the table's order.

Column: 12967_2023_4126_MOESM4_ESM.xlsx-Log_2_Up-gene_id
Caption: we analyzed the patterns of deregulation and found that 158 genes were downregulated and 28**4**  Additional file 4: Table S3. List of differentially expressed genes between WT VS KO
Genes (203): ARK2C MYEOV ITGAL SLC22A15 PRSS22 CACNA1A CYP2R1 ATP1A2 HKDC1 TRIB3 GOLGA8A TMOD2 UNC13A KLHL3 FUT1 THAP10 PKD1 ISG15 MFAP3L GOLGA6L9 IL20 TMEM151A CDK5RAP3 IFIT2 NLRP1 RAPGEF3 RUNX2 HRK PNPLA1 OR51B5 SLC22A23 ANGPTL4 OSBPL6 PIP5KL1 CXCL8 SDR16C5 NECAB2 LIPG LETM2 FLRT1 GDF15 LMO4 CMKLR2 KIAA1549L ARAP2 ZNF862 ARC NTN4 ZNF585A MLXIPL ASNS NECTIN4 CREB5 FGF21 ECM1 IL7R VEGFA GAGE12E JAG1 CCDC110 C6orf132 CLDN1 CCBE1 PRAG1 EGFL8 TMEM154 SERPINE1 TMEM45B KIF21B TPBG PLK3 SCN4A ERRFI1 ARHGAP26 HMGA2 ANKRD1 CXCL2 TINAGL1 ABCC2 H2BC17 FAM167A NUPR1 EPGN VGF PIP5K1B KLHDC7B CSTA PCDH1 DUSP5 RAB7B IL6 KLHL31 FAM24B ERN1 NPAS2 MAL2 IL18 ITGB4 ENC1 IL11 NPIPA5 HHAT ULBP1 IL1A SLC48A1 SLC35A1 MASP1 TNC BIRC3 BCAR3 DNAH3 PLAC1 DDIT3 CDKN2B FCMR LIF GRK4 LARP6 MFSD2A ETV5 AJUBA SERPINI1 KRT34 EID3 PLAAT4 COL11A2 PSORS1C1 SERPINE2 CLGN HTRA3 F3 PSPH SPRY4 TSPAN8 SRPX2 ETV4 EPS8 RUMY3 ACAP1 INHBE CEBPG CPLANE2 AGR2 SPRED3 SLC12A8 STC2 GPR3 DUSP6 CNN1 CYB5A GDPD1 PHLDA1 INPP5D ABCC3 RIGI NPIPA9 IGSF23 RBP4 FAM86B2 DENND2D DMGDH NTSR1 RHEBL1 FOXD1 SVOPL AKNA FST BEST1 AOX1 SESN2 PSCA NIBAN1 PCK2 MAFF ADM2 BOLA2B SLC25A27 RSPO3 KBTBD8 CHAC1 RBPJL SLC7A11 IL24 LOC102724560 IER3 ECM2 PGF RNF144B DHRS2 EMP1 SHC4 NUDT4B TTC9 TNFRSF9 UNC5B PAG1 FCGBP GADD45A AMPD3 CRYBG1 ATP8B2 EREG SLCO2A1

Column: 12967_2023_4126_MOESM4_ESM.xlsx-Log_2_Up-gene_name
Caption: we analyzed the patterns of deregulation and found that 158 genes were downregulated and 28**4**  Additional file 4: Table S3. List of differentially expressed genes between WT VS KO
Genes (201): ETV4 EPS8 PLAAT4 OR51B5 FAM167A GAGE12E NLRP1 SLC12A8 ERN1 FOXD1 NTSR1 DUSP6 MLXIPL NTN4 FCGBP GDPD1 NIBAN1 ITGB4 SDR16C5 BIRC3 PSCA SLC25A27 IGSF23 RSPO3 PIP5KL1 IL20 PLK3 PSPH TMEM45B ECM1 AKNA UNC13A GOLGA6L9 FST BOLA2B IL11 TSPAN8 FAM24B HTRA3 PKD1 ZNF862 SHC4 PIP5K1B SVOPL DUSP5 CACNA1A HMGA2 CEBPG SERPINE1 FAM86B2 MFAP3L CCBE1 C6orf132 ISG15 NPIPA5 SERPINI1 TMOD2 AJUBA KLHL31 CMKLR2 FUT1 JAG1 RNF144B IFIT2 ULBP1 ABCC3 IL6 EREG TNC BEST1 CSTA CXCL2 DNAH3 ERRFI1 GDF15 IL1A CPLANE2 RUMY3 ECM2 KLHDC7B CDK5RAP3 RAPGEF3 LETM2 CXCL8 VGF ASNS IER3 ANKRD1 RHEBL1 ARK2C HHAT TRIB3 MYEOV MFSD2A EID3 NPAS2 CYP2R1 RIGI GADD45A DMGDH PSORS1C1 MAFF ANGPTL4 RUNX2 AGR2 LIF LMO4 CRYBG1 NECAB2 RBP4 PRAG1 F3 TTC9 SLCO2A1 IL18 SLC22A23 LIPG CDKN2B ABCC2 SESN2 HKDC1 SLC35A1 SRPX2 CCDC110 EPGN GPR3 MAL2 BCAR3 AOX1 ATP1A2 PRSS22 ENC1 VEGFA SPRY4 PCK2 H2BC17 ARHGAP26 SLC48A1 FLRT1 ARAP2 TMEM151A IL24 PLAC1 CHAC1 SLC7A11 UNC5B FGF21 NECTIN4 NUPR1 KRT34 KBTBD8 HRK IL7R CREB5 ACAP1 INPP5D CYB5A KIAA1549L AMPD3 SERPINE2 RBPJL SCN4A TNFRSF9 SPRED3 PHLDA1 THAP10 KIF21B DDIT3 SLC22A15 PCDH1 GRK4 ARC MASP1 ADM2 RAB7B EGFL8 KLHL3 CLGN GOLGA8A NUDT4B PGF CNN1 CLDN1 OSBPL6 TPBG ITGAL ZNF585A FCMR LARP6 PNPLA1 COL11A2 INHBE EMP1 TMEM154 PAG1 ETV5 DHRS2 STC2 TINAGL1 DENND2D ATP8B2

Column: 12967_2023_4126_MOESM4_ESM.xlsx-Log_2_Down-gene_id; 12967_2023_4126_MOESM4_ESM.xlsx-Log_2_Down-gene_name
Caption: we analyzed the patterns of deregulation and found that 158 genes were downregulated and 28**4**  Additional file 4: Table S3. List of differentially expressed genes between WT VS KO
Genes (144): TTYH2 COL9A3 INMT LRRC3 PALM SLC25A35 OPN1SW LMO1 DES P2RY6 ARL17B SLC29A4 BDKRB2 ID3 TNFSF10 SLC5A5 NOTUM NCCRP1 HBA2 CHST13 ANK3 GPT TOGARAM2 ELOVL2 RCAN3 TNNT2 ZG16 OLFML1 USH1C ATOH8 MMP11 AOC1 AXIN2 SEMA3G ZCCHC24 DBNDD1 CGN HAPLN3 SELENOP OTOG AMOT COXFA4L2 TJP3 LRG1 ETNK2 ALX1 CHRND ENO3 PIK3CD SLC4A3 SPTB LOC102724594 GYG2 ENTPD2 GIPC3 GSTA4 PKDCC FAM110D LOXL1 ADGRL2 SLC2A4 CPA3 KRT15 MEOX1 CHRM1 IQGAP2 GPLD1 HOXA5 PSAPL1 SPSB4 ETNPPL TNFRSF18 CACNB2 COL1A1 B4GALNT1 MDK ACADSB FAM124A OLFM2 MYO7A SLC6A12 ANXA6 KHK MYBPC2 SHF S1PR3 NREP KREMEN1 CABP7 ALPI S1PR5 TCTN2 SEMA6B INPP5J ITGA2B KCNQ1 RPRM NYNRIN LARGE2 LUZP2 PXYLP1 FN3K SLC1A2 HSPA2 TUBB4A COL14A1 CALY RGS9 PPDPFL SRGAP3 DEFB1 TSHZ2 FGF13 PYGM C1QL4 NES PASK CLCNKB CDH5 MYLK3 MAFA RGS9BP STAC2 CCL21 MYH10 PRG4 MOGAT3 TBXA2R SAMD11 BTN3A3 NFATC4 COL3A1 FGFR2 CDKN2C VASH2 RNF150 INSL4 ISLR CCL2 NKD1 SCN1B LRRC45 SH3BP1 SV2B

Column: 12967_2023_4126_MOESM5_ESM.xlsx-log_2_up-gene_id; 12967_2023_4126_MOESM5_ESM.xlsx-log_2_up-gene_name
Caption: compared to WT (Fig. 2Di), we analyzed the patterns of deregulation and found that 1**5**  Additional file 5: Table S4. List of differentially expressed genes between OE VS KO
Genes (182): ARL6IP6 ALG9 PYGM MAFA AMOT FAM110D CES3 CCL2 BMP2 PRG4 STAC2 LARGE2 NOTUM COXFA4L2 NCCRP1 MYT1L SLC22A3 H1-10 MEOX1 GAS1 GIPC3 CASP9 ZNF580 PLCH2 COL9A3 NR4A2 USH1C H1-0 OLFML1 SLC6A9 GPR160 CHST13 TDG ALPI ASS1 C5AR1 MID1IP1 FN3K PRSS56 PSAPL1 SYT12 STARD8 CCL21 SORCS2 GPR37 COL3A1 HAGH CYB5D2 COL1A1 MAP3K15 MEIOC CAMKK1 SAMD11 P2RY11 CPS1 EXOC3L4 PDE3A SERPINF1 INMT PIM2 DDN FGFR2 MYBPC2 GNB1L COL15A1 INSL4 TNFRSF18 PPDPFL PEG10 RHOV ALPP TMT1A ATOH8 DNAJC18 GSTA4 COL26A1 KIF3B C4BPA ABCA3 DBNDD1 ADAMTS8 SLC1A2 RPRM PITX3 G6PD MORF4L1 ADAMTS5 ATP6V0E2 LMO1 ZNF467 ADAMTS1 CABP7 LIPE RBM43 TLL1 RAC3 B4GALNT1 KIAA0825 SIK2 DIPK1B DEFB1 VIPR2 TJP3 PDE1A PHYHIP EGR1 SH3BP1 MIF4GD PODNL1 SKP2 CDH5 GNAZ FAABTP FGF13 WNT10B SERF1B ALPG HMCN2 BDKRB2 SPSB4 KBTBD3 PLD1 FAAH2 EFNA3 CBS NR4A3 KBTBD6 ADARB2 CRB1 BRME1 ZG16 SLC4A3 KBTBD7 BTBD3 CTH CALY KANK1 TNNT2 NRTN BCAT1 TEX19 PC CHRND TFAP2A CCDC191 SNED1 MAPT ENO3 PEX12 VAMP2 MAMLD1 AMBP CETP RTN2 TNKS2 LPAR1 GPR153 ASIC1 OTUD6B CITED4 ACTL8 LGSN CACNB2 BCAS3 HBA2 ENTPD2 CREB3L4 FGL1 FBXW4 GSDME TTC12 GYG2 CCDC106 FHL1 OPLAH RNF150 TYW3 PKDCC ETNPPL FBXO4 MYLK3 CNTF

Column: 12967_2023_4126_MOESM5_ESM.xlsx-log_2_down-gene_id
Caption: compared to WT (Fig. 2Di), we analyzed the patterns of deregulation and found that 1**5**  Additional file 5: Table S4. List of differentially expressed genes between OE VS KO
Genes (456): ITGAX KRT34 MUC12 SHC4 IRAK2 PPP1R14C PKIB JUN SAMD9 RNF223 KRT78 DOCK3 TNXB DHRS9 NTSR1 F3 TNC CRACDL RIPK4 TG SUN3 LOXL4 DDIT3 XCL1 ARL4C ENC1 SLCO2A1 ALOX5AP SPTBN4 ABCC2 MARCHF3 PPP2R2B PLXNA2 TSPAN10 STYK1 RAC2 SEMA3D PCDH1 CST6 KIAA1549L ZNF506 ITGBL1 GOLGA8R S100A2 TMEM151A PAG1 MOK ANK1 IGFBP7 TCERG1L SH3TC2 RASD1 ETV4 MFGE8 ALS2CL OCLN PHLDA1 TFEC SERPINB8 RAPGEF3 STC1 WIPF3 MAOA SOCS1 SOX9 SBK3 DHX58 MAFF LMX1B IL7R CREG2 PTGER4 ECM2 APOL3 SPOCD1 FOXQ1 FBLN2 DNAH3 EFR3B DUSP6 SLC16A2 CLGN LAMC2 SERPINE2 CLCN4 MRPS24 CTSS ECM1 INHBA IFT74 DKK1 TEX29 SPTLC3 RIGI ETV5 APOBEC3H INPP4B CLDN1 KALRN RHEBL1 VGF ELFN2 TBC1D2 ALDH1A2 ACER2 ARHGDIB IFIT2 RRAGD RAB3B RAB7B GCNT1 CD82 NKX1-2 IFI44 TMEM158 ANKRD1 LRRC7 KISS1 PDGFB SPOCK1 SLC12A8 GDF15 SRPX2 INPP5D AGR2 GLIPR1 EVA1A CDKN1A TNFRSF1B SERPINB7 PTAFR GPR3 TNFAIP3 TOX2 PDZD2 MUC5AC FOSL1 ACSL5 NCF2 F13A1 GSG1 MDGA1 ANKRD42 LY6D CCN3 HERC5 TMEM255B CMKLR2 JAG1 HKDC1 FAP UNC13A PRKCH ARHGAP26 CRYBG2 TNFAIP6 PGBD5 ANGPTL4 IL34 EPS8 ACKR3 ITGB4 UBA7 TRAF1 TINAGL1 ADHFE1 FST ROR1 ITGA5 ISG15 PECAM1 C10orf90 LHX1 CLDN9 FLG H4C14 TGM2 LMO2 ADGRG2 ONECUT2 MAP7D2 FGF1 CDC14C CHRDL2 SLC9A7 GJB5 ACVRL1 SLC25A27 COL5A3 DUSP5 SARDH PTPRR CDC42EP3 ACTA2 FGFR1 TTC9 AMPD3 EMP1 PAPSS2 AOX1 DOCK2 PADI1 TIPE3 TBX2 ARAP2 SHISA2 NIPAL1 UBASH3B TNIK IER3 SAT1 IQCN HHAT LETM2 ABCC3 ANPEP GRK4 RBP4 ATP8B1 DLL1 NAV3 DRGX DAPK2 DISC1 THAP10 C6orf132 SYNE3 CHD5 PI3 EOMES FAM24B TRANK1 CYB5R2 COL21A1 LTBP2 RUNX2 DENND2C SLC9A3 NFATC2 CEMIP B3GNT3 ZSWIM4 MICAL2 CDC14A LIPG SPRY4 STRIP2 BIRC3 EBI3 IGFBP1 DUSP10 DNAAF8 APOL1 RPS6KA2 PITPNM3 SSTR1 ARC LPXN RNF224 PSCA ACTG2 TSPAN5 TMEM156 SPATA12 NECTIN4 ANTXR2 PHETA1 TGFBI KMO SLIT2 PPP1R3G PLB1 MPP1 CAPN5 FXYD3 TSPAN8 CLSTN2 DDX60L MYO1G OAS2 OR51B5 IGSF9B JCAD SPTBN5 EEPD1 PRR15 GPR87 ITK GBP3 CRYBG1 KCP GIPR ARID3B FOXL1 SYTL2 GBP1 BTC MARCO EPGN HRH1 BCO2 CFAP70 BTG2 EPHB3 PTGES LGALS9B IGFBP6 CPLANE2 C1orf226 ASB2 ZNF862 IDO1 LIF IDS RRAD HRK MARCHF4 MAFB ALOXE3 PID1 KRT9 PLCB4 SDR16C5 SLC34A3 SLC22A23 RASGRF1 IL1B DDO CHST7 CHD9NB ITGAM GPNMB RNF144B CXCL11 IL1RN NLRP1 INHBB LGALS9C CEACAM1 ABCB11 RBP5 OTUD1 FLRT1 HMGA2 PDZK1IP1 RSPO3 ULBP2 ABLIM3 HSD17B14 S100A3 PFKFB4 MYEOV SEC14L2 IL24 TMEM154 KBTBD8 SPHK1 ALOX15B ACY3 CBFA2T3 PGF CDKN2B IFIT3 C4BPB MEAK7 SERPINE1 OAS1 SUSD3 PRSS22 BMERB1 BAMBI ITGA6 CYSRT1 SQOR PLAAT4 ALCAM EEIG1 CLIC3 ADAMTS14 LYST CARNS1 LYPD3 GADD45A DACT1 FYB1 GPRC5B WFDC3 NTN4 ARSI GEM GREM1 PSG5 SPANXB1 SCIN MYH15 PLK3 ACSBG1 EFEMP2 RAB27B COL6A2 ATL1 ADAMTS16 CYP4X1 CD177 OASL PEAR1 MAPK8IP2 LMCD1 FNIP2 TRIM22 ACTBL2 ITGB3 CCL5 DKK3 LAPTM5 COL17A1 GOLGA7B SLA PLAU NECAB2 CD22 GAD1 LIPH COL11A2 ELAPOR1 EREG GFPT2 PAMR1 NPIPA9 RHCG TRPV3 DENND2D PLEKHA6 S100A9 DHRS2 HIVEP3 PSG4 SCNN1D GCNT3 LY96 LBH FBN1 SHC3 AMIGO2 ALOX5 HAS3 TNFSF15 GLDN ABCA13 GGT5 DYSF HTR3A KLHDC7A CXCL8 ARNT2 MST1R

Column: 12967_2023_4126_MOESM5_ESM.xlsx-log_2_down-gene_name
Caption: compared to WT (Fig. 2Di), we analyzed the patterns of deregulation and found that 1**5**  Additional file 5: Table S4. List of differentially expressed genes between OE VS KO
Genes (452): ABCC3 SAT1 GFPT2 UBASH3B CXCL8 TOX2 STRIP2 SPOCK1 THAP10 ECM2 SEMA3D ACER2 PLK3 OAS1 TNFSF15 SSTR1 IRAK2 TGM2 OCLN BMERB1 NTN4 COL21A1 RPS6KA2 SPTBN5 IDO1 IGFBP1 ANPEP BAMBI ACVRL1 FAM24B PSG5 ITK SPTLC3 LPXN WFDC3 PECAM1 LTBP2 MUC5AC IER3 PCDH1 IQCN GREM1 ARC SUN3 COL11A2 MRPS24 MEAK7 KRT9 FOXQ1 VGF ANGPTL4 MAFF INHBA PEAR1 RRAD GOLGA8R MOK CLCN4 DUSP5 SLC12A8 ISG15 CD82 KBTBD8 SPTBN4 TBC1D2 ADAMTS14 PTGES SQOR ITGB3 COL17A1 TNFAIP3 ONECUT2 PTGER4 EBI3 DAPK2 JAG1 MUC12 HRH1 ADGRG2 KRT34 GPNMB CPLANE2 CBFA2T3 RASGRF1 RASD1 LIPH TMEM151A PLB1 RBP4 IDS PPP1R14C PSCA LGALS9C SCIN PSG4 CREG2 ACTA2 DHRS9 CLIC3 DACT1 PKIB DDX60L PGBD5 SH3TC2 CDC42EP3 GADD45A CARNS1 CFAP70 IL1B SERPINB7 ANKRD1 LAPTM5 DNAAF8 S100A2 TMEM158 UBA7 IL7R SLCO2A1 SAMD9 ACKR3 CD177 IL24 ULBP2 GAD1 COL6A2 PTPRR PHLDA1 SUSD3 SERPINE1 TNIK HRK RAB3B GIPR PDZD2 JUN SOX9 FOXL1 HHAT EPHB3 IFIT3 CRYBG2 NIPAL1 FAP SPHK1 LYPD3 ALOX15B SLIT2 CHRDL2 MYH15 ALCAM RAB7B RAC2 FOSL1 SLC34A3 TG ALS2CL FLRT1 ZNF506 CYB5R2 MARCO MAP7D2 SLC16A2 MDGA1 ATP8B1 ECM1 TIPE3 RIGI PITPNM3 SERPINE2 OTUD1 WIPF3 SERPINB8 ARAP2 CRACDL BIRC3 ITGAX ENC1 ADAMTS16 MPP1 ITGBL1 NECAB2 ABLIM3 ITGA6 EEIG1 CDC14C ACTBL2 GGT5 ANTXR2 GOLGA7B DISC1 GCNT1 SLC9A3 ADHFE1 CDKN1A CLDN1 TSPAN10 BCO2 LBH KRT78 HSD17B14 TEX29 DKK1 DDIT3 GPR87 PADI1 NOX5 CEACAM1 ALDH1A2 SHC3 OR51B5 ASB2 PHETA1 ARHGAP26 DOCK2 ETV4 FST AMIGO2 MYEOV SRPX2 RNF224 APOL3 UNC13A ATL1 BTC CDKN2B PRSS22 PLCB4 PFKFB4 CMKLR2 ITGB4 TCERG1L AMPD3 MYO1G PID1 DRGX EMP1 IL1RN ANK1 GLIPR1 KCP HERC5 KMO LY6D GJB5 ANKRD42 IFIT2 F13A1 MST1R EREG ACTG2 GPRC5B PGF TMEM154 INPP5D PDZK1IP1 RUNX2 DHRS2 LIF GSG1 SPRY4 SOCS1 INPP4B ELFN2 GPR3 S100A9 EPGN PLAU CYSRT1 PAMR1 MFGE8 HTR3A APOBEC3H DENND2C HKDC1 SYNE3 LMO2 RBP5 RHEBL1 PAPSS2 CRYBG1 TRIM22 LAMC2 ARID3B GBP1 CTSS RAB27B NKX1-2 DHX58 CHST7 AGR2 NFATC2 MICAL2 AOX1 TFEC SLC22A23 C1orf226 ACSBG1 OASL CAPN5 CYP4X1 FGFR1 B3GNT3 ETV5 H4C14 HAS3 LGALS9B CLSTN2 SLA TMEM156 XCL1 IGFBP7 SARDH ABCC2 ZNF862 TNFAIP6 DDO CEMIP F3 SLC25A27 ZSWIM4 FGF1 MAPK8IP2 C6orf132 SYTL2 KLHDC7A CLDN9 RNF223 DYSF PRR15 NLRP1 SHISA2 ELAPOR1 ROR1 LMX1B PPP2R2B TRANK1 SBK3 LOXL4 OAS2 TGFBI BTG2 PPP1R3G GRK4 SHC4 FBN1 ITGA5 KIAA1549L NAV3 STYK1 CST6 EFEMP2 CCL5 TRPV3 C10orf90 ARSI GEM SPATA12 DKK3 TRAF1 EFR3B TNXB ACY3 RNF144B KALRN ACSL5 TNFRSF1B NECTIN4 PLAAT4 DOCK3 DLL1 IFI44 SDR16C5 CD22 NCF2 EPS8 DNAH3 SPOCD1 DUSP6 GCNT3 APOL1 IL34 COL5A3 FNIP2 SEC14L2 TSPAN5 EOMES DENND2D ARNT2 CHD5 PI3 KISS1 LY96 S100A3 IGSF9B HMGA2 SPANXB1 SCNN1D INHBB RHCG CLGN STC1 LIPG PTAFR GLDN IFT74 NTSR1 TBX2 FXYD3 DUSP10 LHX1 IGFBP6 EVA1A ALOXE3 TMEM255B RSPO3 PAG1 TNC GBP3 ABCA13 C4BPB HIVEP3 ABCB11 TINAGL1 ALOX5AP LRRC7 PLXNA2 RRAGD PRKCH JCAD PLEKHA6 ARL4C FLG ITGAM ARHGDIB RAPGEF3 LYST RIPK4 FYB1 EEPD1 ALOX5 SLC9A7 PDGFB TSPAN8 MAFB TTC9 LMCD1 LETM2 MAOA FBLN2 CXCL11 CDC14A GDF15

Column: 12967_2023_4126_MOESM3_ESM.xlsx-log_2_down-gene_id
Caption: After identifying the commonly deregulated genes in both USP**3**  Additional file 3: Table S2. List of differentially expressed genes between WT VS OE
Genes (234): SELENOP CHD5 ASB2 FAM124A ARHGDIB UBA7 ARL17B LAPTM5 SH2D5 ANK3 SLC7A8 MARCHF4 CYP19A1 PKD1L2 RASD1 RNASEL PLB1 SH3TC2 ANTXR2 NEB RIPK4 HYAL1 KRT15 GBP1 ADCY5 CLIP2 GALNT12 NAV3 DHRS9 LY6D SCIN MARCO LUZP2 TUBB2A RGS9BP CHST7 EOMES APOBEC3H S1PR5 PSG5 ARL4C COL6A2 COL17A1 RCAN3 LRRC7 GBP3 F13A1 TRAF1 MDGA1 LRRC3 LOC102724594 CABLES2 SLC16A2 KLHL38 ACSL5 PTPRR MYO1G CGN ZNF488 FAM161B DRC10 ANGPTL2 PLEKHS1 IFI44 CCDC9B CA12 ALX1 TNFSF15 BAIAP3 RASSF2 PGBD5 DKK3 TIPE3 TNFRSF1B IL7R CD22 KLHDC7A BCO2 CEACAM1 FABP3 P2RX1 CRYBG1 S1PR3 SAMD9 OAS1 CLCN4 ADAMTS16 KLRG2 OLFML2A GJB5 SPEG DENND2A PAMR1 EPHB3 NCF2 B3GNT3 TNFAIP3 DUSP10 ALDH1A2 EFNA2 TSPAN10 PSG4 HAPLN3 TSPAN5 CIITA SPICE1 GPR137C TEX29 JUN GPD1 ABLIM3 SPATA12 SPTBN4 ACTBL2 NECAB1 HIVEP3 SHISA2 CRYBG2 SRGAP3 PECAM1 MAPK8IP2 PDZK1IP1 SEMA3D CALHM3 SLC5A5 DGKA CD82 CYB5R2 ATP8B1 GPNMB KREMEN1 SYNC IDO1 ALOX5 SARDH FOXD2 EEPD1 THAP8 FGF1 BMP4 CAPN5 CPNE5 RPS6KA2 SEPTIN3 GOLGA8R KIAA1217 GPRC5B CLSTN2 KIF3C COL6A1 LIPG CYP3A5 EFEMP2 OAS2 GRIP2 LBH SLC29A4 NPY4R C1QTNF2 STC1 ARSI ETNK2 TRANK1 STYK1 ATP2A3 DOCK2 AHNAK2 LRRN4 CDH16 MAFB ARNT2 SOX9 UCN2 NES TUBB4A GPR87 TMEM255B SACK1F LRG1 ECM1 LYPD3 PPP1R3G TLR4 TMOD1 STYXL2 CATSPER1 GGT1 HSPA1A RASL11A CPA3 DES GLIPR2 SPOCD1 KMO ITGAM GCNT3 TCF7 TAS1R3 APOL1 PLA2G3 PLAT FNIP2 HPGD S100A3 IL1RN INHBA NYNRIN NEK10 PDZD7 SYTL2 OTX1 EVA1A ZNF860 CLIC3 GLDN LAMC2 SYTL4 FYB1 HTR3A PCSK5 PHETA1 CNTD1 KCNQ1 PTGER4 DDO ACVRL1 MMP11 CSPG5 LDHD RRAD SEMA3G NFATC2 ARHGAP24 AOC1

Column: 12967_2023_4126_MOESM3_ESM.xlsx-log_2_down-gene_name
Caption: After identifying the commonly deregulated genes in both USP**3**  Additional file 3: Table S2. List of differentially expressed genes between WT VS OE
Genes (234): ARNT2 TEX29 RASSF2 MDGA1 CGN ALX1 FABP3 COL17A1 IL1RN SAMD9 CPA3 SACK1F EPHB3 DUSP10 IL7R DKK3 MARCO HIVEP3 BMP4 TRAF1 GPR137C SLC16A2 SPTBN4 FYB1 ARHGAP24 APOBEC3H GOLGA8R SLC7A8 TIPE3 SH3TC2 CYP3A5 SPEG ACSL5 STC1 ANGPTL2 DENND2A GBP1 LAMC2 JUN TRANK1 KIAA1217 RIPK4 ARL17B RPS6KA2 S100A3 SCIN SARDH GCNT3 FOXD2 DHRS9 ITGAM ACVRL1 NEK10 GPD1 SLC5A5 PTPRR APOL1 PPP1R3G LOC102724594 BAIAP3 TNFAIP3 C1QTNF2 CAPN5 LRRN4 PSG4 ZNF860 PDZD7 TSPAN10 ARSI ATP8B1 MAPK8IP2 DDO KREMEN1 LY6D IDO1 COL6A1 TAS1R3 LRG1 DOCK2 LUZP2 SLC29A4 CCDC9B CYP19A1 GLDN GBP3 CYB5R2 CABLES2 TNFRSF1B GJB5 CLIC3 SEPTIN3 OAS1 TCF7 SOX9 LBH NPY4R PHETA1 MYO1G ADCY5 HAPLN3 RASL11A KLHL38 IFI44 PLB1 LAPTM5 MAFB KIF3C P2RX1 TMOD1 TMEM255B LRRC7 MMP11 HPGD ECM1 ALDH1A2 CSPG5 CDH16 KLHDC7A F13A1 EEPD1 NEB NCF2 RRAD EOMES CA12 TNFSF15 MYO18A PAMR1 S1PR5 HYAL1 DES EVA1A SYTL2 FGF1 LYPD3 CLIP2 STYK1 AHNAK2 RNASEL CHD5 CRYBG1 ALOX5 DRC10 FAM124A GPR87 ANK3 NES PCSK5 CLCN4 TUBB4A SPICE1 DGKA SEMA3G PLAT KLRG2 SYNC RASD1 CPNE5 OAS2 SRGAP3 TSPAN5 PLA2G3 GRIP2 HTR3A RGS9BP PTGER4 GPNMB GGT1 RCAN3 KCNQ1 CRYBG2 MARCHF4 HSPA1A FAM161B S1PR3 ETNK2 PGBD5 NYNRIN SH2D5 GPRC5B CD82 OLFML2A ADAMTS16 TUBB2A TLR4 SELENOP ATP2A3 COL6A2 CATSPER1 UBA7 CEACAM1 NFATC2 SPATA12 LRRC3 ARHGDIB B3GNT3 GALNT12 ABLIM3 LDHD PKD1L2 PECAM1 ANTXR2 THAP8 SHISA2 INHBA CALHM3 CLSTN2 CD22 KMO SPOCD1 PDZK1IP1 EFEMP2 ASB2 GLIPR2 SYTL4 BCO2 ARL4C LIPG KRT15 UCN2 NAV3 CNTD1 PSG5 PLEKHS1 ZNF488 OTX1 FNIP2 NECAB1 SEMA3D CHST7 EFNA2 CIITA ACTBL2 AOC1

Column: 12967_2023_4126_MOESM3_ESM.xlsx-log_2_up-gene_id
Caption: After identifying the commonly deregulated genes in both USP**3**  Additional file 3: Table S2. List of differentially expressed genes between WT VS OE
Genes (73): MATN4 SOCS2 SLC6A14 ADM2 GLTPD2 CATSPER3 ASNS KIF21B HTRA3 H2AC6 SLC7A11 MAP3K15 KBTBD7 CAMTA2 PITX3 H1-4 OR2B6 LIN7B ZNF596 CHAC1 SMOX RGS5 SINHCAF IL6 SVOPL ZNF580 SLC6A9 PCK2 H2AC25 CTH TMEM45B ARHGAP9 AKNA BOLA2B TSKS H1-0 DHRS2 FUT1 MASP1 EID3 C5AR1 EXOC3L4 FCGBP MEIOC NUDT4B NUPR1 PNPLA1 STC2 PSAT1 RAD9B H2BC17 PLAC1 CNN1 TUBE1 MIF4GD DNAH2 INHBE KLHDC7B FGF21 TEX19 LOC102724560 ECM2 MYT1L GDPD1 PIP5KL1 CXCL2 LMO4 CBS ULBP1 PSPH UNC5B TRIB3 SCN4A

Column: 12967_2023_4126_MOESM3_ESM.xlsx-log_2_up-gene_name
Caption: After identifying the commonly deregulated genes in both USP**3**  Additional file 3: Table S2. List of differentially expressed genes between WT VS OE
Genes (72): CAMTA2 NUDT4B EXOC3L4 FUT1 H2BC17 H1-4 CTH STC2 C5AR1 CATSPER3 TEX19 OR2B6 ASNS AKNA PIP5KL1 KIF21B PLAC1 TRIB3 SVOPL KBTBD7 PNPLA1 GDPD1 H2AC6 TSKS SINHCAF CNN1 CBS SLC6A14 FGF21 SCN4A RGS5 SMOX ULBP1 ADM2 ECM2 SLC6A9 INHBE GLTPD2 MASP1 MEIOC TUBE1 DHRS2 EID3 KLHDC7B TMEM45B ZNF596 PCK2 FCGBP SOCS2 CXCL2 PSPH SLC7A11 MAP3K15 PSAT1 ARHGAP9 CHAC1 NUPR1 RAD9B DNAH2 IL6 H1-0 UNC5B BOLA2B ZNF580 MYT1L LMO4 H2AC25 HTRA3 PITX3 MIF4GD LIN7B MATN4
